Paper: PMC11352924
Gene lists read by software from the paper's tables and supplementary files (Rummagene). Names were converted to human gene symbols, whatever the organism studied; row order is not kept.

Column: cancers-16-02904.nxml-Table_1-Gene_s
Genes (5): TP53 CDKN2A PTEN FAT1 EGFR

Column: cancers-16-02904.nxml-Table_2-Gene_s
Genes (19): CREBBP AJUBA ARID2 NFE2L2 FGFR3 LRP1B ATM ERBB4 TGFBR2 RIPK4 EP300 BRAF BRCA2 KNSTRN CARD11 CCND1 MYC CASP8 EZH2
